Paper: PMC8216629 (part 1 of 3)
Gene lists read by software from the paper's tables and supplementary files (Rummagene). Names were converted to human gene symbols, whatever the organism studied; row order is not kept.

Column: atv-41-2149-s002.xlsx-Table_I-Table_I_qPCR_primers_used_in_the_study
Genes (8): AJUBA ATP5PB BMPR2 LATS2 PPP2R2D PRKCZ RPLP0 SMAD7

Column: atv-41-2149-s002.xlsx-Table_III-Unnamed_1
Genes (511): ALX3 ARGFX ARNT2 ASCL1 ATF2 ATF4 ATF6 ATOH7 BACH1 BARHL1 BARHL2 BARX1 BARX2 BATF BATF3 BCL6 BHLHE40 BHLHE41 BSX CDX1 CDX2 CDX4 CEBPA CEBPB CEBPD CEBPE CEBPG CENPB CLOCK CREB1 CREB3 CREB3L1 CREB3L4 CREM CTCF CTCFL CUX1 CUX2 DBP DLX5 DLX6 DMRT3 DMRTA2 DMRTC2 DPRX DRGX DUXA E2F1 E2F2 E2F4 E2F6 E2F7 E2F8 EBF1 EBF3 EGR1 EGR2 EGR3 EGR4 EHF ELF1 ELF3 ELF5 ELK3 ELK4 EMX1 EMX2 EN1 EN2 EOMES ERG ESR1 ESR2 ESRRA ESRRB ESX1 ETS1 ETS2 ETV1 ETV4 ETV5 ETV6 EVX1 EVX2 FERD3L FEV FIGLA FLI1 FOS FOSL2 FOXA1 FOXA2 FOXA3 FOXB1 FOXC1 FOXC2 FOXD1 FOXD2 FOXE1 FOXF2 FOXG1 FOXH1 FOXI1 FOXK1 FOXK2 FOXL1 FOXN3 FOXO3 FOXO4 FOXO6 FOXP1 FOXP2 FOXP3 GABPA GATA1 GATA2 GATA3 GATA4 GATA5 GATA6 GBX1 GBX2 GCM1 GCM2 GFI1 GLI2 GLI3 GLIS1 GLIS2 GLIS3 GMEB2 GRHL1 GRHL2 GSC GSC2 GSX1 GSX2 HAND2 HES1 HES2 HES5 HES6 HES7 HESX1 HEY1 HEY2 HIC2 HIF1A HINFP HLF HLTF HMBOX1 HNF1B HNF4A HNF4G HOXA1 HOXA10 HOXA13 HOXA2 HOXA4 HOXA5 HOXA6 HOXA7 HOXA9 HOXB13 HOXB2 HOXB3 HOXB4 HOXB5 HOXB6 HOXB7 HOXB8 HOXB9 HOXC10 HOXC11 HOXC12 HOXC13 HOXC4 HOXC8 HOXC9 HOXD10 HOXD11 HOXD12 HOXD13 HOXD3 HOXD4 HOXD8 HOXD9 HSF1 HSF2 HSF4 IKZF1 INSM1 IRF1 IRF2 IRF5 IRF6 IRF7 ISL2 ISX JUN JUNB JUND KLF10 KLF11 KLF13 KLF14 KLF15 KLF16 KLF17 KLF2 KLF3 KLF4 KLF5 KLF6 KLF9 LBX1 LBX2 LEF1 LHX1 LHX2 LHX5 LHX6 LHX9 LIN54 LMX1A LMX1B MAF MAFA MAFF MAFG MAFK MAX MAZ MEF2A MEF2B MEF2C MEF2D MEIS1 MEIS2 MEIS3 MEOX1 MEOX2 MGA MITF MIXL1 MLX MLXIPL MNT MNX1 MSANTD3 MSC MSGN1 MSX1 MSX2 MTF1 MXI1 MYB MYBL1 MYBL2 MYC MYCN MYF5 MYF6 MYOD1 MYOG MZF1 NEUROD1 NEUROD2 NFAT5 NFATC1 NFATC2 NFATC3 NFATC4 NFE2L1 NFIA NFIB NFIC NFIL3 NFIX NFKB1 NFKB2 NFYA NFYB NFYC NHLH1 NHLH2 NKX2-2 NKX2-3 NKX2-5 NKX2-8 NKX6-1 NKX6-2 NKX6-3 NOTO NR1D1 NR1D2 NR1H4 NR1I2 NR1I3 NR2C1 NR2C2 NR2F1 NR2F2 NR3C1 NR3C2 NR4A1 NR4A2 NR5A1 NR6A1 NRF1 NRL ONECUT1 ONECUT2 ONECUT3 OSR1 OSR2 OTX1 OTX2 OVOL1 OVOL2 PAX1 PAX4 PAX5 PAX6 PAX9 PBX1 PBX2 PBX3 PDX1 PHOX2A PHOX2B PITX1 PITX2 PITX3 PKNOX1 PKNOX2 PLAG1 PLAGL2 POU1F1 POU2F1 POU2F2 POU2F3 POU3F1 POU3F2 POU3F3 POU3F4 POU5F1 POU5F1B POU6F1 POU6F2 PPARD PPARG PRDM1 PRDM4 PROP1 PROX1 PRRX1 PRRX2 RAX RAX2 RBPJ REL RELA RELB REST RFX1 RFX2 RFX3 RFX4 RFX5 RFX7 RORA RORB RORC RREB1 RUNX1 RUNX2 RUNX3 RXRB RXRG SCRT1 SCRT2 SHOX SIX1 SIX2 SMAD3 SMAD5 SNAI1 SNAI2 SNAI3 SOHLH2 SOX10 SOX12 SOX13 SOX14 SOX15 SOX18 SOX2 SOX4 SOX8 SOX9 SP1 SP2 SP3 SP4 SP8 SP9 SPDEF SPI1 SPIB SPIC SREBF1 SREBF2 SRY STAT1 STAT3 TBP TBR1 TBX1 TBX15 TBX18 TBX19 TBX2 TBX20 TBX21 TBX4 TBX5 TBX6 TBXT TCF3 TCF4 TCF7 TCF7L1 TCF7L2 TCFL5 TEAD1 TEAD2 TEAD3 TEAD4 TEF TFAP2A TFAP2B TFAP2C TFAP2E TFAP4 TFCP2 TFDP1 TFE3 TFEB TFEC TGIF2 TGIF2LX TGIF2LY THRB TLX2 TP53 TP73 TWIST1 UNCX USF1 USF2 VAX1 VAX2 VDR VENTX VEZF1 VSX1 VSX2 XBP1 YY1 YY2 ZBTB12 ZBTB14 ZBTB18 ZBTB26 ZBTB32 ZBTB33 ZBTB6 ZBTB7A ZBTB7B ZBTB7C ZEB1 ZFP57 ZIC1 ZIC3 ZIC4 ZIC5 ZKSCAN1 ZKSCAN5 ZNF135 ZNF148 ZNF16 ZNF24 ZNF263 ZNF274 ZNF282 ZNF317 ZNF341 ZNF354C ZNF384 ZNF410 ZNF449 ZNF460 ZNF652 ZNF682 ZNF684 ZNF740 ZNF75D ZSCAN29 ZSCAN4

Column: atv-41-2149-s002.xlsx-Table_III-Unnamed_21
Genes (371): ALX3 ARGFX ATOH7 BACH1 BARHL1 BARHL2 BARX1 BARX2 BHLHE22 BHLHE23 BSX CDX1 CDX2 CDX4 CEBPA CEBPB CEBPD CEBPE CENPB CREB3L4 CTCF CTCFL CUX1 CUX2 DLX5 DLX6 DMRT3 DMRTA2 DMRTC2 DPRX DRGX DUX4 DUXA E2F1 E2F2 E2F6 EBF1 EBF3 EGR1 EGR2 EGR3 EGR4 EHF ELF1 ELF2 ELF3 ELF4 ELF5 ELK1 ELK3 ELK4 EMX1 EMX2 EN1 EN2 EOMES ERF ERG ESX1 ETS1 ETS2 ETV1 ETV2 ETV3 ETV4 ETV5 ETV6 EVX1 EVX2 FERD3L FEV FIGLA FLI1 FOXA1 FOXA2 FOXA3 FOXB1 FOXC1 FOXC2 FOXD1 FOXD2 FOXE1 FOXF2 FOXG1 FOXH1 FOXI1 FOXK1 FOXK2 FOXL1 FOXN3 FOXO3 FOXO4 FOXO6 FOXP1 FOXP2 FOXP3 GABPA GATA1 GATA2 GATA3 GATA4 GATA5 GATA6 GBX1 GBX2 GCM1 GCM2 GLI2 GLI3 GLIS2 GSC GSC2 GSX1 GSX2 HES1 HES2 HESX1 HEY1 HEY2 HINFP HLF HLTF HMBOX1 HNF1A HNF1B HNF4A HOXA1 HOXA10 HOXA13 HOXA2 HOXA4 HOXA5 HOXA6 HOXA7 HOXA9 HOXB13 HOXB2 HOXB3 HOXB4 HOXB5 HOXB6 HOXB7 HOXB8 HOXB9 HOXC10 HOXC11 HOXC12 HOXC13 HOXC4 HOXC8 HOXC9 HOXD10 HOXD11 HOXD12 HOXD13 HOXD3 HOXD4 HOXD8 HOXD9 IKZF1 INSM1 IRF1 IRF2 IRF3 IRF7 ISL2 ISX KLF10 KLF11 KLF13 KLF14 KLF15 KLF16 KLF17 KLF2 KLF3 KLF4 KLF5 KLF6 KLF9 LBX1 LBX2 LEF1 LHX1 LHX2 LHX5 LHX6 LHX9 LIN54 LMX1A MAF MAFA MAFK MAZ MEF2A MEF2C MEIS1 MEIS3 MEOX1 MEOX2 MIXL1 MNX1 MSX1 MSX2 MYBL2 MYF5 MYOD1 MYOG MZF1 NEUROD2 NEUROG1 NEUROG2 NFAT5 NFATC1 NFATC2 NFATC3 NFATC4 NFE2L1 NFIA NFIL3 NFKB1 NFKB2 NFYA NFYC NHLH1 NHLH2 NKX2-3 NKX2-5 NKX2-8 NKX6-1 NKX6-2 NKX6-3 NOTO NR1I3 NR2C1 NR2C2 NR4A1 NRF1 OLIG1 OLIG2 OLIG3 ONECUT1 ONECUT2 ONECUT3 OSR1 OSR2 OTX1 OTX2 PAX3 PAX4 PAX5 PAX7 PBX1 PBX2 PDX1 PHOX2A PHOX2B PITX1 PITX2 PITX3 PKNOX2 PLAG1 PLAGL2 POU1F1 POU2F1 POU2F2 POU2F3 POU3F1 POU3F4 POU4F1 POU4F3 POU5F1 POU5F1B POU6F2 PPARG PRDM1 PRDM4 PROP1 PRRX1 PRRX2 RAX RAX2 RELB RHOXF1 RORB RORC RREB1 RUNX2 SHOX SNAI2 SNAI3 SOHLH2 SOX10 SOX12 SOX13 SOX14 SOX15 SOX18 SOX2 SOX4 SOX8 SOX9 SP1 SP2 SP3 SP4 SP8 SP9 SPDEF SPI1 SPIB SPIC SRY STAT1 STAT3 TBP TBR1 TBX2 TBX5 TCF3 TCF4 TCF7 TCF7L1 TCF7L2 TCFL5 TEAD1 TEAD2 TEAD3 TEAD4 TFAP2A TFAP2B TFAP2C TFAP2E TFAP4 TFDP1 TFE3 TGIF1 TLX2 TP73 UNCX VAX1 VAX2 VDR VENTX VEZF1 VSX1 VSX2 YY1 YY2 ZBED1 ZBTB14 ZBTB33 ZBTB7A ZBTB7B ZBTB7C ZEB1 ZFP42 ZFP57 ZIC1 ZIC3 ZIC4 ZIC5 ZNF143 ZNF148 ZNF263 ZNF384 ZNF410 ZNF449 ZNF652 ZNF682 ZNF740

Column: atv-41-2149-s002.xlsx-Table_III-Unnamed_41
Genes (410): ALX3 ARGFX ASCL1 ATF4 ATF6 ATOH7 BACH1 BARHL1 BARHL2 BARX1 BARX2 BATF BATF3 BHLHE22 BHLHE23 BSX CDX1 CDX2 CDX4 CEBPG CREB3L4 CTCF CTCFL CUX1 CUX2 DBP DLX5 DLX6 DMRT3 DMRTA2 DMRTC2 DPRX DRGX DUX4 DUXA E2F1 E2F2 E2F6 EBF1 EBF3 EGR1 EGR2 EGR3 EGR4 EHF ELF1 ELF2 ELF3 ELF4 ELF5 ELK1 ELK3 ELK4 EMX1 EMX2 EN1 EN2 ERF ERG ESR2 ESX1 ETS1 ETS2 ETV1 ETV2 ETV3 ETV5 ETV6 EVX1 EVX2 FERD3L FEV FIGLA FLI1 FOS FOXA1 FOXA2 FOXA3 FOXB1 FOXC1 FOXC2 FOXD1 FOXD2 FOXE1 FOXF2 FOXG1 FOXH1 FOXI1 FOXK1 FOXK2 FOXL1 FOXN3 FOXO3 FOXO4 FOXO6 FOXP1 FOXP2 FOXP3 GABPA GATA1 GATA2 GATA3 GATA4 GATA5 GATA6 GBX1 GBX2 GCM1 GCM2 GLI3 GLIS2 GMEB2 GRHL2 GSC GSC2 GSX1 GSX2 HES1 HES2 HES5 HES7 HESX1 HEY1 HEY2 HIF1A HINFP HLF HLTF HMBOX1 HNF1A HNF1B HNF4A HNF4G HOXA1 HOXA10 HOXA13 HOXA2 HOXA4 HOXA5 HOXA6 HOXA7 HOXA9 HOXB13 HOXB2 HOXB3 HOXB4 HOXB5 HOXB6 HOXB7 HOXB8 HOXB9 HOXC10 HOXC11 HOXC12 HOXC13 HOXC4 HOXC8 HOXC9 HOXD10 HOXD11 HOXD12 HOXD13 HOXD3 HOXD4 HOXD8 HOXD9 IKZF1 INSM1 IRF1 IRF2 IRF3 IRF4 IRF7 IRF8 IRF9 ISL2 ISX JUN KLF10 KLF11 KLF13 KLF14 KLF15 KLF16 KLF17 KLF2 KLF3 KLF4 KLF5 KLF6 KLF9 LBX1 LBX2 LEF1 LHX1 LHX2 LHX5 LHX6 LHX9 LIN54 LMX1A LMX1B MAFA MAFK MAZ MEF2A MEF2C MEIS1 MEOX1 MEOX2 MIXL1 MNX1 MSX1 MSX2 MTF1 MYF5 MYOD1 MYOG MZF1 NEUROD1 NEUROD2 NEUROG1 NEUROG2 NFAT5 NFATC1 NFATC2 NFATC3 NFATC4 NFE2 NFE2L1 NFIA NFIL3 NFKB1 NFKB2 NFYA NFYB NFYC NHLH1 NHLH2 NKX2-3 NKX2-5 NKX2-8 NKX6-1 NKX6-2 NKX6-3 NOTO NR1D2 NR1I3 NR2C1 NR2C2 NR2F1 NR3C1 NR3C2 NR4A1 NRF1 OLIG1 OLIG2 OLIG3 ONECUT1 ONECUT2 ONECUT3 OSR1 OSR2 OTX1 OTX2 OVOL1 OVOL2 PAX1 PAX3 PAX4 PAX5 PAX7 PBX1 PBX2 PDX1 PHOX2A PHOX2B PITX1 PITX2 PITX3 PKNOX2 PLAG1 PLAGL2 POU1F1 POU2F1 POU2F2 POU2F3 POU3F1 POU3F2 POU3F3 POU3F4 POU4F1 POU4F3 POU5F1 POU5F1B POU6F1 POU6F2 PPARG PRDM1 PRDM4 PROP1 PRRX1 PRRX2 RAX RAX2 RELA RELB REST RHOXF1 RORA RORB RREB1 RUNX3 SHOX SIX1 SMAD3 SNAI1 SNAI2 SNAI3 SOHLH2 SOX10 SOX12 SOX13 SOX14 SOX15 SOX18 SOX2 SOX4 SOX8 SOX9 SP1 SP2 SP3 SP4 SP8 SP9 SPDEF SPIC SRY STAT1 STAT3 TBP TBR1 TBX15 TBX18 TBX3 TBX5 TCF3 TCF4 TCF7 TCF7L1 TCF7L2 TCFL5 TEAD1 TEAD2 TEAD4 TEF TFAP2A TFAP2B TFAP2C TFAP2E TFAP4 TFDP1 TFE3 TGIF2 TGIF2LX TGIF2LY THAP1 THAP11 TLX2 UNCX VAX1 VAX2 VDR VENTX VEZF1 VSX1 VSX2 YY1 YY2 ZBED1 ZBTB14 ZBTB32 ZBTB6 ZBTB7A ZBTB7B ZBTB7C ZEB1 ZFP42 ZIC1 ZIC3 ZIC4 ZIC5 ZKSCAN1 ZKSCAN5 ZNF135 ZNF143 ZNF148 ZNF24 ZNF263 ZNF354C ZNF384 ZNF410 ZNF449 ZNF460 ZNF652 ZNF682 ZNF740 ZNF75D ZSCAN4

Column: atv-41-2149-s002.xlsx-Table_IV-Unnamed_6
Genes (2487): AADAC AANAT AARS1 AARS2 AARSD1 AASDHPPT ABCC1 ABCC2 ABCC4 ABHD12 ABHD16A ABHD2 ABHD3 ABHD5 ABHD6 ABL1 ABL2 ACAA1 ACAA2 ACACA ACACB ACADM ACAT1 ACAT2 ACE ACE2 ACER1 ACER2 ACER3 ACKR5 ACMSD ACOT1 ACOT2 ACOT4 ACOT7 ACOT9 ACP1 ACP2 ACP3 ACP4 ACP5 ACSBG1 ACSBG2 ACSL1 ACSL3 ACSL4 ACSL5 ACSL6 ACSS1 ACSS2 ACSS3 ACTA1 ACTA2 ACTB ACTC1 ACTG1 ACTG2 ACTN1 ACTN2 ACTN4 ACVR1 ACVR1B ACVR1C ACVR2A ACVR2B ADA ADA2 ADAM17 ADAT3 ADCY1 ADCY2 ADCY3 ADCY5 ADCY6 ADCY7 ADCY9 ADH1A ADH4 ADH7 ADI1 ADK ADM ADPGK ADRA1A ADRA1D ADRA2A ADRA2B ADRA2C ADRB1 ADRB2 ADRB3 ADSS1 ADSS2 AFDN AFMID AGPAT1 AGPAT2 AGPAT3 AGPAT4 AGPAT5 AGT AGTR1 AGTR2 AGXT AGXT2 AHCY AHCYL1 AHCYL2 AHR AHRR AICDA AIFM1 AIP AK1 AK4 AK5 AK7 AK8 AK9 AKAP1 AKAP10 AKAP11 AKAP12 AKAP13 AKAP17A AKAP4 AKAP5 AKAP6 AKAP7 AKAP8 AKAP9 AKR1B10 AKR1B15 AKR1C3 AKR1C4 AKR1D1 AKR7A2 AKR7A3 AKT1 AKT1S1 AKT2 AKT3 ALAD ALAS1 ALB ALDH16A1 ALDH18A1 ALDH1A1 ALDH1A2 ALDH1A3 ALDH1B1 ALDH1L1 ALDH1L2 ALDH2 ALDH3A1 ALDH3A2 ALDH3B1 ALDH3B2 ALDH4A1 ALDH5A1 ALDH7A1 ALDH8A1 ALDH9A1 ALDOA ALDOB ALDOC ALG1 ALG13 ALG14 ALG3 ALG5 ALG6 ALG8 ALOX12 ALOX12B ALOX15 ALOX15B ALOX5 ALOXE3 ALPL AMACR AMD1 AMHR2 ANGPT1 ANGPT2 ANGPT4 ANGPTL1 ANKRA2 ANPEP AOX1 APAF1 APC APEX1 APH1A APH1B APIP APLN APLNR APOA2 APOB APOBEC1 APOBEC2 APOBEC3A APOBEC3B APOBEC3F APOBEC3G APOBEC3H APOC2 APOC3 APOC4 APOD APOE APOF APOL1 APOM APRT AQP10 AQP11 AQP2 AQP3 AQP4 AQP5 AQP6 AQP7 AQP8 AQP9 ARAF AREG ARG1 ARG2 ARHGDIB ARHGEF1 ARHGEF10 ARHGEF11 ARHGEF12 ARHGEF15 ARHGEF2 ARHGEF3 ARHGEF4 ARHGEF5 ARHGEF6 ARHGEF9 ARNT ART1 ARTN ASAH1 ASAH2 ASAH2B ASIC1 ASIC2 ASIC3 ASNS ATF2 ATF4 ATIC ATM ATP1A1 ATP2A1 ATP2A2 ATP2A3 AUH AXIN1 AZIN2 B3GALT6 B3GAT1 B3GAT2 B4GALT7 BAAT BACH1 BAD BAK1 BAX BBOX1 BCKDHA BCL2 BCL2A1 BCL2L1 BCL2L10 BCL2L11 BCL6 BCO1 BCO2 BDH2 BDKRB2 BDNF BET1L BHMT BHMT2 BID BIRC2 BIRC3 BIRC5 BIRC6 BLM BMP1 BMP10 BMP2 BMP3 BMP4 BMP5 BMP6 BMP7 BMP8A BMP8B BMPR1A BMPR1B BMPR2 BORCS8-MEF2B BPGM BPNT1 BPNT2 BRAF BRCA1 BTC CA1 CA3 CABIN1 CACNA1A CACNA1B CACNA1C CACNA1D CACNA1E CACNA1G CACNA1I CACNA1S CACNA2D1 CACNA2D2 CACNA2D3 CACNA2D4 CACNB1 CACNB2 CACNB3 CACNB4 CACNG1 CACNG2 CACNG3 CACNG4 CACNG5 CACNG6 CACNG7 CACNG8 CALCRL CALML5 CAMK1 CAMK1D CAMK1G CAMK2A CAMK2B CAMK2D CAMK2G CAMK4 CANT1 CAPN1 CAPN10 CAPN11 CAPN2 CAPN3 CAPN5 CAPN6 CAPN7 CAPN8 CAPN9 CAPNS1 CARS1 CARS2 CASK CASP1 CASP10 CASP12 CASP14 CASP2 CASP3 CASP4 CASP5 CASP6 CASP7 CASP8 CASP9 CASQ1 CAT CAV1 CAV3 CBL CBR1 CCL11 CCL2 CCL5 CCN1 CCN2 CCNA1 CCNA2 CCND1 CCND3 CCNE1 CCNE2 CCR2 CCR3 CD19 CD28 CD36 CD40 CD40LG CD47 CD80 CD86 CDA CDADC1 CDC25A CDC25B CDC25C CDC34 CDC42 CDC6 CDIPT CDK1 CDK18 CDK2 CDK4 CDK5R1 CDK6 CDK7 CDK8 CDKN1A CDKN1B CDKN2A CDO1 CDS1 CDS2 CDYL CEBPA CEBPB CEPT1 CER1 CES1 CES3 CES4A CES5A CFH CFLAR CGN CHAC1 CHAC2 CHDH CHKA CHKB CHP1 CHPF CHPF2 CHPT1 CHRM1 CHRM2 CHRM3 CHRM5 CHRNA1 CHRNA10 CHRNA2 CHRNA3 CHRNA4 CHRNA6 CHRNA7 CHRNA9 CHRNB1 CHRNB2 CHRNB3 CHRNB4 CHRND CHRNE CHRNG CHST1 CHST10 CHST11 CHST12 CHST13 CHST14 CHST15 CHST2 CHST3 CHST4 CHST5 CHST7 CHST9 CHSY1 CHSY3 CHUK CILP CISH CITED2 CKB CKM CKMT2 CLDN1 CLDN10 CLDN11 CLDN12 CLDN14 CLDN15 CLDN16 CLDN18 CLDN19 CLDN2 CLDN20 CLDN22 CLDN23 CLDN3 CLDN4 CLDN5 CLDN6 CLDN7 CLDN8 CLDN9 CLIC2 CLPP CLU CMA1 CMAS CMPK1 CMPK2 CNGA1 CNGA2 CNGA3 CNGB1 CNGB3 CNKSR3 CNR1 CNR2 COASY COL10A1 COL11A2 COL1A1 COL1A2 COL2A1 COL3A1 COL5A3 COPS5 COQ2 COQ3 COX10 CPOX CPS1 CPSF1 CPSF2 CPSF3 CPSF4 CPSF6 CPT1A CPT1C CRADD CRB3 CRCP CREB1 CREB3 CREB3L3 CREB3L4 CREB5 CREBBP CRIPTO CRK CRKL CRLS1 CRYAB CSAD CSF1 CSF2 CSF2RA CSF2RB CSGALNACT1 CSGALNACT2 CSHL1 CSK CSNK1A1 CSNK1D CSNK2A1 CSNK2A2 CSNK2B CSTF2 CSTF3 CTF1 CTNNA1 CTNNB1 CTPS1 CTPS2 CTSD CUL2 CUL3 CXCL12 CXCL8 CXCR4 CXCR5 CYB5A CYB5R3 CYCS CYP11A1 CYP11B1 CYP11B2 CYP17A1 CYP19A1 CYP1A1 CYP1A2 CYP1B1 CYP21A2 CYP26B1 CYP27B1 CYP2B6 CYP2C18 CYP2C19 CYP2C8 CYP2C9 CYP2D6 CYP2E1 CYP2J2 CYP2R1 CYP2S1 CYP2U1 CYP3A4 CYP3A5 CYP3A7 CYP46A1 CYP4A11 CYP4A22 CYP4B1 CYP4F11 CYP4X1 CYP4Z1 CYP51A1 CYP7A1 CYP7B1 CYP8B1 DAG1 DAGLA DAGLB DAPK1 DARS1 DARS2 DAXX DBH DBT DCN DCT DDC DDHD2 DDT DDX3X DEGS2 DFFA DFFB DGAT1 DGAT2 DGAT2L6 DHCR24 DHCR7 DHDDS DHFR DHFR2 DHPS DHRS11 DHRS3 DHRS4 DHRS9 DIABLO DIRAS3 DKC1 DKK1 DLAT DLD DLG4 DMD DMPK DNAJA1 DNAJA2 DNAJA3 DNAJA4 DNAJB1 DNAJB11 DNAJB12 DNAJB13 DNAJB14 DNAJB2 DNAJB4 DNAJB5 DNAJB6 DNAJB7 DNAJB8 DNAJB9 DNAJC1 DNAJC11 DNAJC12 DNAJC13 DNAJC15 DNAJC16 DNAJC19 DNAJC2 DNAJC21 DNAJC22 DNAJC24 DNAJC25 DNAJC27 DNAJC28 DNAJC3 DNAJC30 DNAJC4 DNAJC5 DNAJC5B DNAJC5G DNAJC6 DNAJC7 DNAJC8 DNAJC9 DNM2 DNTT DOCK1 DOHH DOK1 DOK2 DOK3 DOK4 DOK5 DOK6 DOK7 DOLK DOT1L DPAGT1 DPEP1 DPEP2 DPEP3 DPH5 DPH6 DPM1 DPM2 DPYD DPYS DPYSL2 DSE DSEL DTD2 DTYMK DUSP1 DUSP10 DUSP11 DUSP12 DUSP14 DUSP15 DUSP16 DUSP2 DUSP23 DUSP26 DUSP28 DUSP5 DUSP8 DUT DVL1 DYRK1A E2F1 EARS2 EBF1 EBP ECE1 ECHDC1 ECHS1 ECI1 ECI2 EDN1 EDNRA EDNRB EEF1AKMT1 EEF1AKMT2 EEF1AKMT3 EEF2 EGF EGFR EGLN1 EGLN2 EGLN3 EHHADH EHMT1 EIF1 EIF1AX EIF1AY EIF2AK2 EIF2AK3 EIF2B1 EIF2B2 EIF2B3 EIF2B4 EIF2B5 EIF2S1 EIF2S2 EIF2S3 EIF4E EIF5A ELAVL1 ELF1 ELF2 ELF3 ELF4 ELF5 ELK1 ELK3 ELOC ELOVL1 ELOVL2 ELOVL6 ELP1 ELSPBP1 ENC1 ENDOG ENO1 ENO2 ENO3 ENPP6 ENPP7 ENTPD1 ENTPD2 ENTPD3 ENTPD4 ENTPD6 ENTPD7 ENTPD8 EP300 EPB41 EPHX1 EPHX2 EPO EPOR EPRS1 ERBB2 ERBB3 ERBB4 EREG ERP29 ERRFI1 ESR1 ESR2 ETNK1 ETNK2 ETS1 ETS2 ETV4 EXT1 EXT2 EXTL1 EXTL2 EXTL3 EYA4 F10 F11 F11R F13A1 F13B F2 F2R F2RL2 F2RL3 F3 F5 F7 F8 F9 FAAH FAAH2 FADD FADS2 FADS6 FAM20B FARSA FARSB FAS FASLG FASN FBP1 FBP2 FCSK FDFT1 FECH FGA FGB FGF1 FGF10 FGF11 FGF12 FGF13 FGF14 FGF16 FGF17 FGF18 FGF19 FGF2 FGF20 FGF21 FGF23 FGF3 FGF4 FGF5 FGF7 FGF9 FGFR1 FGFR2 FGFR3 FGFR4 FGFRL1 FGG FICD FIG4 FKBP5 FLAD1 FLT1 FLT4 FMO1 FMO2 FMO3 FMO4 FMO5 FNBP1 FNTB FOS FOSL1 FOXG1 FOXH1 FOXO1 FOXO3 FOXO4 FPGS FPGT FRS2 FTH1 FTL FTSJ1 FZD1 FZD10 FZD2 FZD3 FZD4 FZD5 FZD6 FZD7 FZD8 FZD9 G6PC1 G6PC2 GAB1 GADL1 GALE GALK1 GALK2 GALM GALT GAMT GAPDH GAPDHS GART GAS2 GATA2 GATA3 GATA4 GATA5 GATA6 GATB GATM GBE1 GCDH GCH1 GCK GCLC GCLM GDE1 GDNF GDPD1 GFPT1 GFPT2 GFRA1 GFRA2 GFRA3 GFRA4 GFUS GGCT GGPS1 GGT5 GGT6 GGT7 GH1 GH2 GHR GK GK2 GK5 GLB1 GLB1L3 GLCE GLG1 GLRX GLS GLS2 GLUD1 GLUD2 GMDS GMPPA GMPPB GMPS GNA11 GNA12 GNA13 GNA14 GNA15 GNAI1 GNAI2 GNAI3 GNAL GNAO1 GNAQ GNAS GNAT1 GNAZ GNB1 GNB2 GNB3 GNB4 GNB5 GNE GNG10 GNG11 GNG12 GNG13 GNG2 GNG3 GNG4 GNG5 GNG7 GNPAT GNPDA1 GNPDA2 GNPNAT1 GOSR1 GOSR2 GOT1 GOT2 GPAM GPAT2 GPAT3 GPAT4 GPD1 GPD2 GPHN GPI GPLD1 GPR37 GPT GPT2 GPX1 GPX2 GPX3 GPX4 GPX5 GPX6 GPX7 GPX8 GRB10 GRB14 GRB2 GRB7 GRIP1 GRK2 GRK3 GRK4 GRK5 GRK6 GSC GSK3A GSK3B GSR GSS GSTA1 GSTA2 GSTA3 GSTA4 GSTA5 GSTK1 GSTM1 GSTM2 GSTM4 GSTM5 GSTO1 GSTO2 GSTT1 GSTZ1 GUCY1A1 GUCY1A2 GUCY1B1 GUCY2C GUCY2D GYG1 GYG2 GYS1 GYS2 H2BW2 HAAO HACD1 HACD2 HACD3 HADH HADHA HADHB HAND1 HAND2 HARS1 HARS2 HBEGF HCK HDAC1 HDAC10 HDAC11 HDAC2 HDAC3 HDAC4 HDAC6 HDAC7 HDAC8 HDC HERPUD1 HGF HIF1A HIF1AN HIPK1 HK1 HK2 HK3 HLCS HMBS HMGCR HMGCS1 HMGCS2 HMOX1 HNF1A HNF4A HNRNPA1 HNRNPA2B1 HOXC9 HPGDS HPRT1 HRAS HS2ST1 HS3ST1 HS3ST2 HS3ST3A1 HS3ST3B1 HS3ST4 HS3ST5 HS3ST6 HS6ST1 HS6ST2 HS6ST3 HSD17B10 HSD17B11 HSD17B12 HSD17B13 HSD17B14 HSD17B2 HSD17B3 HSD17B4 HSD17B7 HSD17B8 HSD3B1 HSD3B2 HSD3B7 HSF1 HSP90AA1 HSP90AB1 HSP90B1 HSPA12A HSPA12B HSPA13 HSPA14 HSPA1L HSPA2 HSPA4 HSPA4L HSPA5 HSPA6 HSPA8 HSPB1 HSPB2 HSPB3 HSPB6 HSPB7 HSPB8 HSPD1 HSPE1 HSPG2 HSPH1 IARS1 IARS2 ICAM1 ICMT ICOS IDI1 IDI2 IDO1 IDO2 IFNG IGBP1 IGF1 IGF1R IGF2 IGFALS IGFBP1 IGFBP2 IGFBP3 IGFBP4 IGFBP5 IGFBP6 IGFBP7 IGSF5 IKBKB IKBKE IKBKG IL11 IL18 IL1A IL1B IL1RN IL2 IL2RA IL2RB IL2RG IL33 IL36B IL36G IL36RN IL37 IL38 IL6 IL6R IL6ST IL7 IL7R IMPA1 IMPA2 IMPDH1 IMPDH2 INHA INHBA INHBB INHBC INPP1 INPP4A INPP4B INPP5A INPP5B INPP5D INPP5E INPP5F INPP5J INPP5K INPPL1 IP6K1 IP6K2 IP6K3 IPMK IPPK IRAK1 IRF7 IRS1 IRS2 ISYNA1 ITGA2 ITGA2B ITGA3 ITGA4 ITGA5 ITGB1 ITGB2 ITGB3 ITPK1 ITPKA ITPKB ITPKC ITPR1 ITPR2 ITPR3 IVD IYD JAK1 JAK2 JAK3 JAM2 JAM3 JMJD7-PLA2G4B JUN JUNB JUND KARS1 KCNH2 KCNN2 KCNN3 KCNN4 KCNQ3 KDR KDSR KEAP1 KHK KIT KITLG KL KLF2 KLK10 KLK11 KLK12 KLK13 KLK14 KLK15 KLK2 KLK3 KLK4 KLK5 KLK6 KLK7 KLK8 KLK9 KLKB1 KMO KNG1 KRAS KYNU L3HYPDH LARS2 LBR LCK LCLAT1 LCT LDHA LDHB LDHC LEF1 LIAS LIF LIMK1 LIMK2 LIPC LIPE LIPG LIPT2 LLGL1 LMNA LPA LPAR1 LPAR2 LPAR3 LPAR4 LPAR5 LPAR6 LPCAT1 LPCAT2 LPCAT3 LPGAT1 LPIN1 LPIN2 LPIN3 LPL LRAT LRP1 LRP5 LRP6 LSS LTA LTA4H LYN LYZ MAF MAFF MAFG MAFK MAGI2 MAK MAOA MAOB MAP2K1 MAP2K2 MAP2K3 MAP2K4 MAP2K5 MAP2K6 MAP2K7 MAP3K1 MAP3K10 MAP3K11 MAP3K12 MAP3K13 MAP3K15 MAP3K2 MAP3K3 MAP3K4 MAP3K5 MAP3K6 MAP3K7 MAP3K8 MAP3K9 MAP4K1 MAP4K4 MAPK1 MAPK10 MAPK11 MAPK12 MAPK13 MAPK14 MAPK15 MAPK3 MAPK4 MAPK6 MAPK7 MAPK8 MAPK9 MAPKAPK2 MAPKAPK3 MARK2 MARS2 MAT1A MAT2A MAT2B MATK MAX MBOAT1 MBOAT2 MBOAT7 MC1R MCEE MCL1 MDH1 MDH1B MDH2 MDM2 MDP1 ME1 ME2 ME3 MED1 MEF2A MEF2B MEF2C MEF2D MET MGLL MGST1 MGST2 MGST3 MICAL1 MICAL2 MICAL3 MIF MINPP1 MIP MITF MLST8 MMP1 MMP10 MMP11 MMP13 MMP14 MMP15 MMP16 MMP17 MMP19 MMP2 MMP20 MMP21 MMP23B MMP24 MMP25 MMP26 MMP27 MMP28 MMP3 MMP7 MMP8 MMP9 MMUT MOCOS MOCS2 MOCS3 MOGAT1 MOGAT3 MPDZ MPI MPPE1 MPRIP MRAS MRE11 MRI1 MRM2 MSMO1 MSR1 MTHFD1 MTHFD1L MTHFD2 MTHFD2L MTHFR MTM1 MTMR1 MTMR14 MTMR2 MTMR3 MTMR4 MTMR6 MTMR7 MTMR8 MTMR9 MTOR MTR MVD MVK MYC MYH10 MYH11 MYH13 MYH2 MYH3 MYH4 MYH7 MYH7B MYH9 MYL1 MYL10 MYL11 MYL12A MYL2 MYL3 MYL6 MYL6B MYL7 MYL9 MYLK MYLK2 MYLK3 NAA10 NAAA NADK NADK2 NADSYN1 NAGK NAIP NAMPT NANP NAPA NAPB NAPEPLD NAPG NARS1 NARS2 NBN NCK1 NCK2 NCOA1 NCOR2 NCSTN NDST1 NDST2 NDST3 NECTIN1 NECTIN2 NECTIN3 NEDD4 NEK2 NFATC1 NFATC4 NFE2L2 NFKB1 NFKB2 NFKBIA NFKBIB NFKBID NFKBIE NFS1 NGF NGFR NKX2-5 NME1 NME2 NME3 NME4 NME5 NME6 NME7 NMNAT1 NMNAT2 NMNAT3 NMRK1 NMRK2 NNT NODAL NOG NOS1 NOS2 NOS3 NOSTRIN NOTUM NOX4 NPPA NPPB NPR1 NPR2 NPR3 NQO1 NQO2 NR1I2 NR1I3 NR3C2 NRAS NRG1 NRG2 NRG3 NRG4 NRIP1 NRP1 NRP2 NRTN NSDHL NSF NT5C NT5C1A NT5C1B NT5C2 NT5C3A NT5C3B NT5E NT5M NTF3 NTF4 NTRK1 NTRK2 NTRK3 NUDT1 NUDT11 NUDT12 NUDT14 NUDT15 NUDT16 NUDT18 NUDT2 NUDT21 NUDT3 NUDT4 NUDT5 NUDT9 NXN OAT OCLN OCRL ODC1 ODF1 ONECUT1 OPN1SW ORM1 ORM2 OTC OXSM P2RY1 P2RY11 P2RY12 P2RY2 P2RY6 P4HB P4HTM PABPC4 PADI1 PADI2 PADI3 PADI4 PAFAH1B1 PAFAH1B2 PAFAH1B3 PAH PAICS PAK1 PAK2 PAK3 PAK4 PAK5 PAK6 PALD1 PALM2AKAP2 PARK7 PARP10 PARP11 PARP12 PARP14 PARP15 PARP16 PARP2 PARP3 PARP4 PARP6 PARP8 PARP9 PARS2 PATJ PAWR PAX3 PAX5 PAX6 PCBD1 PCBD2 PCCA PCCB PCK1 PCYOX1 PCYT1A PCYT1B PCYT2 PDCD1 PDE10A PDE11A PDE12 PDE1A PDE1B PDE1C PDE2A PDE3A PDE3B PDE4A PDE4B PDE4D PDE5A PDE6A PDE6B PDE6C PDE6D PDE6G PDE6H PDE7A PDE7B PDE8A PDE8B PDE9A PDGFA PDGFB PDGFC PDGFD PDGFRA PDGFRB PDHA1 PDHA2 PDHB PDIA3 PDLIM7 PDPK1 PDSS1 PDSS2 PDXP PFAS PGAM1 PGAM4 PGAM5 PGF PGK1 PGM1 PGM2 PGM2L1 PGM3 PGM5 PGS1 PHGDH PHKA1 PHOSPHO1 PI4K2B PI4KA PI4KB PIAS4 PICK1 PIGF PIK3AP1 PIK3C2A PIK3C2B PIK3C2G PIK3CA PIK3CB PIK3CD PIK3CG PIK3R1 PIK3R2 PIK3R3 PIK3R4 PIK3R5 PIK3R6 PIKFYVE PIM1 PINX1 PIP4K2A PIP4K2B PIP4K2C PIP4P1 PIP4P2 PIP5K1A PIP5K1B PIP5K1C PIP5KL1 PITX2 PKIA PKIB PKIG PKN1 PLA1A PLA2G12A PLA2G12B PLA2G1B PLA2G2A PLA2G2C PLA2G2D PLA2G2E PLA2G2F PLA2G3 PLA2G4A PLA2G4B PLA2G4C PLA2G4D PLA2G4E PLA2G5 PLA2G6 PLA2G7 PLA2R1 PLAAT3 PLAAT4 PLB1 PLBD1 PLCB1 PLCB2 PLCD1 PLCD3 PLCD4 PLCE1 PLCG1 PLCG2 PLCH1 PLCH2 PLCL1 PLCL2 PLCZ1 PLD1 PLD2 PLD3 PLD6 PLK1 PLN PLPP1 PLPP2 PLPP3 PLPP4 PLPP5 PLPP6 PLPP7 PLPPR2 PLPPR4 PMEPA1 PMM1 PMM2 PMPCA PMVK PNLIP PNLIPRP1 PNLIPRP3 PNP PNPLA2 PNPLA3 PNPLA5 PNPLA7 PNPLA8 PNPO POMC POMK PON1 POR PORCN PPARG PPARGC1A PPAT PPCDC PPCS PPFIA1 PPFIA2 PPFIA3 PPFIA4 PPFIBP2 PPIB PPIP5K1 PPIP5K2 PPM1H PPM1J PPM1K PPM1L PPME1 PPOX PPP1CA PPP1CB PPP1CC PPP1R10 PPP1R11 PPP1R12A PPP1R12B PPP1R12C PPP1R13B PPP1R14A PPP1R14B PPP1R14C PPP1R14D PPP1R16B PPP1R1A PPP1R1B PPP1R1C PPP1R3A PPP1R3C PPP1R3D PPP1R7 PPP1R8 PPP2CA PPP2CB PPP2R1A PPP2R1B PPP2R2A PPP2R2B PPP2R2C PPP2R2D PPP2R3A PPP2R3B PPP2R5A PPP2R5B PPP2R5C PPP2R5D PPP2R5E PPP3CA PPP3CB PPP3CC PPP3R1 PPP3R2 PPP4C PPP4R1 PPP5C PPT1 PPTC7 PRDX6 PRKAA1 PRKAA2 PRKAB1 PRKAB2 PRKACA PRKACB PRKACG PRKAG1 PRKAG2 PRKAR1A PRKAR1B PRKAR2A PRKAR2B PRKCA PRKCB PRKCD PRKCE PRKCG PRKCH PRKCI PRKCQ PRKCZ PRKD1 PRKD3 PRKG1 PRKG2 PRKX PRL PRMT1 PRMT3 PRMT5 PRMT8 PROC PRODH2 PROK1 PROS1 PRP4K PRPS1 PRPS2 PRUNE1 PRXL2B PSAP PSAT1 PSEN1 PSEN2 PSENEN PSPH PSPN PSTK PTDSS2 PTEN PTGER2 PTGES PTGES2 PTGES3 PTGIS PTGR3 PTGS1 PTGS2 PTK2 PTK2B PTPA PTPMT1 PTPN1 PTPN11 PTPN12 PTPN13 PTPN2 PTPN20 PTPN22 PTPN23 PTPN6 PTPN7 PTPRC PTPRF PTPRJ PTPRM PTPRN PTPRT PTS PXN PXYLP1 PYCR1 PYCR2 PYCR3 QPRT QRSL1 RAB13 RAC1 RAC2 RAC3 RAD54L RAF1 RALA RALB RAMP2 RAP1A RAP1B RAP1GAP RAP2A RAP2B RAPGEF1 RARS1 RASA1 RB1 RBP1 RBP2 RBP3 RBP4 RBP5 RBP7 RBX1 RCAN1 RCAN2 RCAN3 RDH10 RDH11 RDH12 RDH13 RDH14 RDH16 RDH5 RECQL RECQL4 RELA REN RET RFK RGN RHOA RHOB RHOC RHOD RHOF RHOG RHOH RHOJ RHOQ RHOT1 RHOT2 RHOU RHOV RIPK1 RLBP1 RLN1 RLN2 RND2 RND3 RNF111 RNF41 RNGTT ROCK1 ROCK2 RPE65 RPS6KA1 RPS6KA2 RPS6KA3 RPS6KA4 RPS6KA5 RPS6KA6 RPS6KB1 RPS6KB2 RPS6KC1 RPTOR RRAS RRAS2 RRM1 RRM2 RRM2B RUNX1 RUNX2 RUNX3 RXFP1 RXRA RXRB RXRG RYR1 RYR2 RYR3 S100A8 SAA4 SACM1L SACS SAFB SARS2 SC5D SCAND1 SCARB1 SCD SCD5 SCNN1A SCNN1B SCNN1G SCP2 SDC1 SDC2 SDR16C5 SDR9C7 SDS SEC16A SELE SELENOI SELENOT SELP SELPLG SEPHS1 SEPHS2 SEPSECS SERPINA1 SERPINC1 SERPINE1 SET SFN SGK1 SGMS1 SGMS2 SGPP1 SGPP2 SH2B2 SH2D2A SHC1 SHC2 SHC3 SHE SHF SHMT1 SHMT2 SI SIRPA SKI SLC12A1 SLC12A2 SLC25A42 SLC27A1 SLC27A3 SLC27A4 SLC27A5 SLC27A6 SLC2A1 SLC2A14 SLC2A2 SLC2A3 SLC2A4 SLC2A5 SLC2A8 SLC35A2 SLC4A10 SLC4A11 SLC4A5 SLC7A1 SLC8A1 SLC8A2 SLC8A3 SLC9A1 SLC9A2 SLC9A3 SLC9A5 SLC9A6 SLC9A8 SLCO1B1 SMAD1 SMAD2 SMAD3 SMAD4 SMAD5 SMAD6 SMAD7 SMAD9 SMARCA1 SMO SMOX SMPD1 SMPD3 SMPD4 SMPDL3A SMPDL3B SMS SMURF1 SMURF2 SNAP25 SNTA1 SNTB1 SNTB2 SNW1 SOCS1 SOCS2 SOCS3 SOCS4 SOCS5 SOCS6 SOCS7 SOD1 SOD2 SOD3 SORCS1 SOS1 SOS2 SOX10 SP1 SPHK1 SPHK2 SPR SPRY1 SPRY2 SPTAN1 SPTLC1 SPTLC3 SPTSSA SPTSSB SQSTM1 SRA1 SRC SRD5A1 SRD5A3 SRF SRM SSH3 STAT1 STAT3 STAT5A STAT5B STIP1 STMN2 STUB1 STX16 STX4 STYX STYXL1 SULT1A2 SULT1B1 SULT1C2 SULT1C4 SULT1E1 SULT2A1 SULT4A1 SUMO1 SUV39H2 SYMPK SYNJ1 SYNJ2 TAB1 TANK TARS2 TAT TBK1 TBP TBX5 TBXAS1 TCF3 TCF4 TCF7L1 TCF7L2 TDO2 TDP2 TEK TERF1 TERF2 TERF2IP TERT TFAP2A TFAP2B TFAP2C TFAP2D TFAP2E TFE3 TFPI TGFA TGFB1 TGFB2 TGFB3 TGFBR1 TGFBR2 TGFBR3 TGIF1 TH THBD THBS1 THEM4 THTPA TIAM1 TIE1 TIGAR TINF2 TIPARP TJP1 TJP2 TK1 TK2 TKFC TLR9 TLX2 TM7SF2 TMEFF2 TMLHE TNF TNFRSF10A TNFRSF10B TNFRSF11B TNFRSF12A TNFRSF14 TNFRSF1A TNFRSF1B TNFRSF21 TNFSF10 TNFSF12 TNFSF14 TNFSF15 TNIP1 TNKS TNKS2 TNS3 TP53 TPH1 TPH2 TPI1 TPK1 TPO TPP1 TPTE TPTE2 TRADD TRAF2 TRAF4 TRAF6 TRAP1 TRAT1 TREH TRIO TRPT1 TSEN15 TSEN2 TSEN34 TSEN54 TTK TTN TXN TXNDC12 TXNDC2 TXNRD1 TXNRD2 TYK2 TYMS TYR TYRP1 UAP1 UBAC2 UBB UBE2A UBE2B UBE2C UBE2D1 UBE2D2 UBE2D3 UBE2D4 UBE2E1 UBE2E2 UBE2E3 UBE2F UBE2G1 UBE2G2 UBE2H UBE2I UBE2J1 UBE2J2 UBE2K UBE2L3 UBE2L6 UBE2M UBE2N UBE2O UBE2Q1 UBE2Q2 UBE2R2 UBE2S UBE2T UBE2V1 UBE2V2 UBE2W UBE2Z UBLCP1 UCK1 UCK2 UCKL1 UFSP1 UFSP2 UGP2 UGT1A3 UGT1A4 UGT1A5 UGT1A6 UGT2A1 UGT2B10 UGT2B11 UGT2B15 UGT2B17 UGT2B28 UGT2B4 UGT2B7 UGT8 UMPS UPB1 UPP1 UPP2 UPRT URAD UROS USP14 UST UXS1 VAMP3 VAPA VARS1 VARS2 VASP VAV1 VCAM1 VCL VCP VDR VEGFA VEGFB VEGFC VEGFD VHL VTI1A VTI1B WARS1 WARS2 WBP11 WNT11 WNT3 XDH XIAP XRCC5 XRCC6 XYLT1 XYLT2 YAP1 YARS1 YARS2 YBX3 YKT6 YWHAB YWHAE YWHAG YWHAH YWHAQ YWHAZ ZC3HAV1 ZFYVE9 ZNF423 ZRANB3
